Paper: PMC10525605
Gene lists read by software from the paper's tables and supplementary files (Rummagene). Names were converted to human gene symbols, whatever the organism studied; row order is not kept.

Column: biomedicines-11-02499.nxml--Hub_Genes
Caption: degree of connectivity in the PPI network were chosen as hub genes using Cytoscape (**Table 2**)  Top 30 hub genes with degree > 10ALBVEGFAEGFREGFKNG1C3CXCR4AQP2PLGCCND1KCNJ1SLC12A1SLC12A3CAV1HRGVWFLOXSLC26A4IGFBP3CPDCNPGFFGF1NTRK2NPHS2FABP1ENO2CA9WT1G6PC
Genes (30): NPHS2, CXCR4, CA9, EGFR, ALB, C3, VWF, G6PC1, SLC26A4, AQP2, DCN, FABP1, IGFBP3, PLG, CP, PGF, HRG, FGF1, KCNJ1, LOX, NTRK2, KNG1, SLC12A3, VEGFA, ENO2, SLC12A1, CAV1, CCND1, WT1, EGF
